Paper: PMC10573399
Gene lists read by software from the paper's tables and supplementary files (Rummagene). Names were converted to human gene symbols, whatever the organism studied; row order is not kept.

Column: dmso-16-3133.nxml--Name
Caption: and subsequently reacted with HRP substrate. The information for all antibodies is shown in **Table 1**  Information for Antibodies Used in This Studyβ-actinCD9CD63FOXO1IRS-1GLUT4H3STAT3p-STAT3RNF20
Genes (6): CD9 FOXO1 SLC2A4 CD63 STAT3 RNF20
